Source: Rummagene, which extracts columns of genes from supplementary tables. Genes are given as human symbols even where the study used another organism, and not in the table's order.

Genes (7): C2, C3, C4A, C5, C7, C9, SUPT20H
Column: ijerph-16-03757.nxml--Subsystem
Caption: **Table 5**  The main obstacle indicators in urbanization and water ecosystem5C5C7C4C9C12C10

Paper: PMC6801621
